Source: Rummagene, which extracts columns of genes from supplementary tables. Genes are given as human symbols even where the study used another organism, and not in the table's order.

Genes (10): ASCL1 GCKR HNF1A HNF4A IL38 LEPR NLRP3 OCA2 PPP1R3B SALL1
Column: srep31979.nxml--Unnamed_0

Paper: PMC4989194
